Paper: PMC9669400
Gene lists read by software from the paper's tables and supplementary files (Rummagene). Names were converted to human gene symbols, whatever the organism studied; row order is not kept.

Column: main.nxml--Genes
Caption: EGFR, PPARG, EP300 and NOS3. The screening process is shown in Fig. 4, and **Table 1**  Core targets and topology parametersAKT1PTGS2CDH1STAT3MAPK8MDM2EGFRPPARGEP300NOS3
Genes (10): AKT1 CDH1 EGFR EP300 MAPK8 MDM2 NOS3 PPARG PTGS2 STAT3
